Source: Rummagene, which extracts columns of genes from supplementary tables. Genes are given as human symbols even where the study used another organism, and not in the table's order.

Genes (159): A1CF, ABHD12B, ACOT13, ADGRB2, AFF3, ALK, ANKRD26, APLF, ARID1B, ASTE1, ATP1B2, AXIN2, BCL10, BCL9, BIVM-ERCC5, BRD4, CANT1, CBFB, CCNB1IP1, CDH10, CDKAL1, CENPE, CHD4, CIITA, CIROZ, CLTCL1, CNTN4, COMT, CPED1, CRLF2, CSTF1, CYLD, DAP3, DCLRE1C, DDR2, DEFB132, DMXL2, DNM2, DTX1, EIF2B3, ELK4, EP300, ERBB2, ERCC5, ESR2, ETV6, EZH2, FANCF, FBXO38, FGF12, FGFR4, FLT4, FOXO4, FZR1, GIGYF1, GOLGA8H, GRB7, GUSB, HDGFL3, HIP1, HLA-DRB1, HOOK3, HRNR, HSPA8, IL16, IRAK3, JAK3, KCNN2, KEAP1, KIT, KMT2A, KTN1, LHFPL6, LPP, LRRN2, LTO1, MALT1, MAP3K13, MBD5, MET, MLF1, MN1, MSANTD3-TMEFF1, MTCP1, MUC4, MYD88, NAB2, NCOA3, NDUFAF6, NF1, NFKB2, NME8, NPM1, NSD2, NUDT17, NUTM1, OR2G6, PARP2, PBLD, PCDHB16, PDE4DIP, PGBD3, PIK3R1, PLEKHA6, PMS2, POLK, POLR1G, PPARD, PPP2R2A, PRKACA, PRRX1, PTOV1, PUS7, RAC1, RAD52, RAP1GDS1, RBM15, RET, RNF213, RPL24, RYR3, SDHC, SEPTIN5, SF3B1, SH2D5, SLC19A1, SLC30A4, SLC9C1, SMARCB1, SOCS1, SPOP, SRSF2, SSX4B, STIL, SYK, TAP1, TBK1, TCF7L2, TENT5C, TFE3, TIPRL, TMEM106C, TNFRSF11A, TP53, TRAF7, TRIM51, TSC2, TTN, UBA6, UBR5, UGT1A6, USP6, WAS, WNT5B, WRN, XRCC3, ZFC3H1, ZNF276, ZRSR2
Column: Table_1.XLSX-Sheet2-Supplementary_The_details_of_the_customized_panel_covering_1267_cancer-related_genes_in_Yucebio_Technology
Caption: Click here for additional data file

Genes (159): ABCA10, ABCB4, ABI1, ACP1, ADGRD1, AFF4, ALKBH2, ANO6, APOBEC3B, ARID2, ASXL1, ATP2B3, B2M, BCL11A, BCL9L, BLM, BRD8, CANX, CBL, CCND1, CD74, CDH11, CDKN1B, CEP63, CHEK1, CILP, CLUL1, CNTRL, CPM, CRTC1, CTCF, CYP19A1, CYP2E1, DAXX, DCP1B, DDX10, DEK, DNAH10, DNMT3A, DYNC1H1, EIF2S3, ELL, EPCAM, ERBB3, ERCC6, EVI2A, EZR, FAM241A, FAM8A1, FANCG, FBXW7, FGF19, FH, FMO3, FOXP1, GABRG1, GLI2, GOPC, GRIN2A, H2AX, H3C11, HELQ, HLF, HNMT, HOXA9, HSCB, HYDIN, IL20RA, IRF4, JAZF1, KCNT2, KIAA0319L, KLC1, KMT2C, LARP7, LIFR, LRBA, LSM14A, MAML2, MAP3K15, MBOAT2, MFRP, MLH1, MNX1, MSH2, MTHFR, MUTYH, MYH11, NACA, NCOA4, NEB, NF2, NFKBIE, NONO, NQO1, NSD3, NUMA1, NUTM2A, OBI1, OR2J2, ORMDL1, PARP3, PBRM1, PCDHB3, PDGFRA, PHF6, PIM1, PLGRKT, PNMT, POLN, PPARG, PPP6C, PRKAR1A, PRTG, PTPN11, PWWP2A, RAD17, RAD54L, RARA, RBM48, REV3L, RPL5, SBDS, SDHD, SEPTIN6, SFPQ, SLC22A16, SLC28A1, SLC34A2, SLCO1B1, SMARCD1, SOCS5, SPRTN, SRSF3, ST14, STK11, SYN1, TAP2, TBL1XR1, TCL1A, TFEB, TJP1, TMEM214, TNFRSF14, TP53BP1, TREX1, TRIO, TSHR, TUBGCP4, UBAP2L, UBXN6, UGT1A7, USP8, WDCP, WT1, XBP1, YWHAE, ZFHX3, ZNF300
Column: Table_1.XLSX-Sheet2-Unnamed_1
Caption: Click here for additional data file

Genes (159): ABCB1, ABCC4, ABL1, ACSL3, ADGRE1, AGFG1, ALKBH3, ANXA5, APTX, ARMC10, ATF1, ATP6V0A4, B3GLCT, BCL11B, BCOR, BMP7, BRDT, CARD11, CBLB, CCND2, CD79B, CDH6, CDKN2A, CEP89, CFAP90, CHEK2, CIRSR, CMPK1, COL1A1, CRCP, CRTC3, CTNNB1, CYP1A1, CYP3A4, DAZAP1, DCP2, DDX20, DENND4C, DNAH5, DOCK2, DYNC2I1, DZIP3, EIF3E, ELMOD2, EPHA5, ERBB4, ERCC8, EVI2B, FAAP20, FAN1, FANCI, FCAMR, FGF3, FIG4, FNBP1, FRYL, GAS7, GLMN, GPAT3, GRM3, H3-3A, H4C9, HERC1, HLTF, HOXC11, HSP90AA1, IDH1, IL21R, IRS1, ITGA10, JUN, KCTD20, KLC3, KMT2D, LASP1, LIG3, LRIG3, LYL1, MAP1S, MAP7, MDM2, MFSD11, MLH3, MPL, MSH3, MTMR10, MYB, MYH15, NAT2, NCOR1, NEDD1, NFATC2, NGRN, NHSL3, NOS3, NQO2, NT5C2, NUP107, NUTM2B, OR2T2, OTOP1, PARP8, PBX1, PCDHB7, PDGFRB, PHOX2B, PIP5K1C, PLK4, PNPLA5, POLR2A, PPARGC1B, PRCC, PRKCZ, PRX, PTPN13, PXDNL, RAD21, RAF1, RARG, RDM1, RFX2, RNF43, RPN1, SCAF4, SEC14L2, SEPTIN9, SGO2, SLC22A2, SLC29A1, SLC35E3, SLCO1B3, SMARCE1, SOD2, SPSB3, SRY, STAG2, STK33, SYNE1, TAPBP, TBX18, TDP2, TFG, TKFC, TMEM236, TNFRSF17, TPCN1, TRIM24, TRIOBP, TSPAN31, TULP3, UBE2A, UBXN7, UGT1A8, UVSSA, WWTR1, XRCC4, ZAN, ZFHX4, ZNF331
Column: Table_1.XLSX-Sheet2-Unnamed_2
Caption: Click here for additional data file

Genes (157): ABCC1, ABL2, ACSL6, ADGRE2, AIFM1, AKR1C3, ALKBH8, AOX1, AR, ARNT, ATG16L1, ATP8A1, B9D2, BCL2, BCORL1, BMPR1A, BRIP1, C8A, CARNMT1, CBLC, CCND3, CD93, CDK12, CDKN2B, CFAP126, CHIC2, CLCN2, CNBP, COL2A1, CREB1, CRYZ, CUL1, CYP2B6, CYP4F2, DCAF4L2, DCSTAMP, DDX3X, DGKB, DNAH7, DOCK8, EBF1, EIF3H, ELN, EPHA7, ERC1, ERG, EWSR1, FAAP24, FANCA, FANCM, FCGR2B, FGF4, FIGN, FOLR3, FSTL3, GATA1, GNA11, GPC3, GRXCR1, H3-3B, HERC6, HK3, HMGA1, HOXC13, HSP90AB1, IDH2, IL6ST, ITGB6, KARS1, KCNQ5, KDM5A, KIAA1549, KLF6, KNL1, LCK, LMNA, LRP1B, LZTR1, MAP2K1, MAPK1, MDM4, MLLT1, MRM2, MSH4, MTMR9, MYBPC3, MYH3, NAV1, NCOR2, NEFH, NFATC3, NHEJ1, NOTCH1, NR4A3, NTHL1, NUP188, OGA, OR52H1, OTOS, PAX3, PCDH15, PCM1, PDIA3, PIBF1, PLAG1, PLOD1, PNPT1, POLR3GL, PPFIBP1, PRDM1, PRKDC, PSIP1, PTPN4, PYGO1, RAD50, RALGAPB, RASA1, RECQL, RGS22, RNF5, RRM1, SCFD1, SEC14L3, SET, SH2B3, SLC25A13, SLC29A3, SLC35F5, SLTM, SMO, SOX2, SPTA1, SS18, STARD3, STRN, TACC3, TAS2R42, TBX3, TECTA, TFPT, TLR10, TMEM258, TNKS2, TPM3, TRIM27, TRIP11, TTC13, TXNRD1, UBE2B, UGT1A1, UGT1A9, VAV3, WDR64, XAB2, ZBED4, ZFX, ZNF384
Column: Table_1.XLSX-Sheet2-Unnamed_3
Caption: Click here for additional data file

Genes (158): ABCC2, ABLIM1, ACSS2, ADH1B, AKAP9, ALDH1A1, ALPK2, AOPEP, AP1S1, ARAF, ART3, ATG3, ATR, BACE2, BCL2L11, BCR, BRAF, BRIX1, CARS1, CBR1, CCNE1, CDA, CDK17, CDKN2C, CFAP206, CHRNA3, CLDN18, CNMD, COL5A1, CREB3L1, CSF1R, CUX1, CYP2C19, DCBLD1, DCK, DCT, DDX5, DHFR, DNAJA1, DPYD, ECT2L, EIF4A2, ELOA, EPHB2, ERCC1, ESR1, EXO1, FAM111B, FANCC, FAS, FCRL4, FGFR1, FIP1L1, FOXA1, FUBP1, GATA2, GNAQ, GPCPD1, GSTP1, HACL1, HERPUD1, HLA-A, HNF1A, HOXD13, HSPA1A, IFT140, IL7R, ITK, KAT6B, KDM5C, KLHDC7A, KRAS, LCP1, LMO1, LRRC37A3, MAD2L2, MAP2K2, MAPRE3, ME2, MIER2, MLLT10, MRPL13, MSH5, MTOR, MYC, MYH9, NBN, NCF4, NCR1, NEK6, NFE2, NIN, NOTCH2, NRAS, NTRK1, NUP214, OGDH, OR52N5, P2RY8, PAX5, PCDHA3, PCSK7, PEAR1, PICALM, PLAGL2, PLS3, POLD1, POMC, PPM1B, PRDM16, PROC, PTCH1, PTPRB, PYROXD1, RAD51, RALGDS, RASEF, RECQL4, RHOA, RNMT, RRM2B, SANBR, SDC4, SEC24D, SETBP1, SH3GL1, SLC25A27, SLC31A1, SLC39A14, SMAD2, SMOX, SPAG17, SRC, SS18L1, STAT3, SUCO, TAF15, TBC1D7, TCAP, TERT, TFRC, TLX3, TMPRSS13, TNPO1, TPM4, TRIM33, TRIP12, TTC3, TYMS, UBE2I, UGT1A10, UGT2B7, VEGFA, WIF1, XPA, ZBTB16, ZFY, ZNF521
Column: Table_1.XLSX-Sheet2-Unnamed_4
Caption: Click here for additional data file

Genes (155): ABCC3, ABR, ACVR1, ADRB3, AKT1, AMELY, APC, ARHGAP26, ARTN, ATIC, ATP7A, ATRX, BAHD1, BCL3, BDP1, BRCA1, BTG1, CACNA1D, CASP7, CBR3, CCNT2, CDC7, CDK4, CDX2, CEP43, CFAP99, CHRNA7, CLIP1, CNOT1, COL5A3, CREB3L2, CSF2RB, CXCR4, CYP2D6, DCC, DCTD, DCTN1, DDX6, DICER1, DNAJB1, DROSHA, EDEM1, EIF5B, EME1, EPM2AIP1, ERCC2, ETNK1, EXOC8, FAM114A1, FANCD2, FAT1, FEN1, FLCN, FOXL2, FUS, GATA3, GNAS, GPHN, GTF2H5, HAUS3, HEY1, HLA-B, HNRNPA2B1, HPD, HSPA1B, IGFBP4, INSL6, ITPKB, KCNA1, KDM6A, KIF14, KLHDC8A, KRT4, LDHB, LNX2, LRRC4, MAF, MAP2K4, MECOM, MLLT11, MRPL27, MSH6, MTR, MYCBP2, MYO5A, NCKIPSD, NDC1, NETO1, NFE2L1, NKRF, NPAP1, NRG1, NTRK2, NUP54, OLIG2, OR5AS1, PALB2, PAX8, PCDHA4, PCSK9, PER1, PIK3C2B, PLCG1, PLXNB3, POLE, PON1, PPP1R12B, PRDX4, PROKR1, PTEN, PTPRC, QKI, RAC2, RAD51B, RANBP17, RB1, REEP5, RHOH, ROBO2, RSPO3, SDHA, SEC31A, SETD1B, SHTN1, SLC27A3, SLC45A3, SMAD3, SMYD4, SPC25, SPG7, SRGAP3, SSX1, STAT4, SUFU, TAF1B, TBC1D7-LOC100130357, TCERG1, TET1, TGFBR2, TM9SF3, TMPRSS2, TNR, TPMT, TRIM49, TRPM8, TTC38, UBE2N, UGT1A3, URI1, VHL, WIPI2, XPC, ZBTB49, ZNF112, ZNF763
Column: Table_1.XLSX-Sheet2-Unnamed_5
Caption: Click here for additional data file

Genes (157): ABCC6, ACAT1, ADAMTS12, AFDN, AKT2, AMER1, APCS, ARHGEF12, ASMTL, ATM, AURKA, BAP1, BCL6, BEND3, BRCA2, BUB1B, C8orf34, CALR, CASP8, CBX5, CD226, CDC73, CDK5RAP1, CEBPA, CHAF1A, CHST3, CLP1, CNOT3, COQ3, CREBBP, CSF3R, CXXC4, CYP3A5, DCLRE1A, DDB2, DDX60L, DISP1, DNAJB11, DSCAM, DTNB, EFR3B, ELAC1, EML4, EPS15, ERCC3, ETV1, EXT1, FAM131B, FANCD2OS, FAT4, FEV, FGFR2, FLI1, FOXO1, FUT9, GATB, GOLGA5, GPR141, GTF2IRD2, HAUS7, HGF, HLA-C, HNRNPK, HPS3, HSPA4, IKBKB, INSRR, JAK1, KCNH1, KDR, KIF20B, KLK2, KRT73, LEF1, LRRC41, MAFB, MAP2K7, MAS1L, MED12, MITF, MLLT3, MRPL36, MSI2, MUC1, MYCL, MYO7B, NCOA1, NDE1, NEUROD1, NFE2L2, NKTR, NPAT, NRXN2, NTRK3, NUP98, OMD, OR5H14, PAXBP1, PCDHA8, PDCD1, PEX1, PIK3CA, PLEKHA3, PLXNC1, POLE4, POT1, PPP1R1B, PRF1, PROSER1, PTGS2, PTPRK, RAB24, RAD51C, RANBP2, RBBP8, REL, RIC1, ROS1, RPL13, RUNX1, SDHAF2, SEC63, SETD2, SLC10A2, SLC28A2, SLC7A2, SMAD4, SND1, SPECC1, SRP19, SSX3, STAT5B, SULT1C4, SULT2B1, TAL1, TBC1D9, TCF12, TENT4A, TET2, THRAP3, TMC1, TMX3, TOE1, TPR, TRIM49B, TRRAP, TTI1, TYRP1, UBE2V2, UGT1A4, USF3, VPS50, WNK1, XPO1, ZCCHC8, ZNF2, ZNF793
Column: Table_1.XLSX-Sheet2-Unnamed_6
Caption: Click here for additional data file

Genes (156): ABCG2, ACKR3, ADAMTS7, AFF1, ALDH2, ANGPT1, APEX1, ARID1A, ASPSCR1, ATP1A1, AXIN1, BARD1, BCL7A, BIRC3, BRD3, BUB1B-PAK6, CAMTA1, CATSPER2, CCDC6, CD274, CDC5L, CDH1, CDK6, CELSR1, CHCHD7, CIC, CLTC, CNOT4, COX6C, CSMD3, CYBA, CYP4B1, DCLRE1B, DDIT3, DEFB126, DMXL1, DNAJC13, DTNBP1, EGFR, EIF3A, ELF4, ENPP6, EPS8, ERCC4, ETV5, EXT2, FAM133B, FANCE, FBXO11, FGD6, FGFR3, FLT3, FOXO3, FZD6, GGH, GOLGA6L6, GPX5, GTF2IRD2B, HDAC2, HIF1A, HLA-DOB, HNRNPU, HRAS, HSPA5, IFT54, IKZF3, INTU, JAK2, KCNJ5, KDSR, KIF5B, KLLN, KRTAP22-2, LHCGR, LRRC59, MAGI1, MAP3K1, MAX, MEN1, MLLT6, MRS2, MRTFA, MSN, MUC12, MYCN, MYOD1, NCOA2, NDRG1, NEUROD2, NFIB, NLK, NPBWR2, NSD1, NUDT1, NUP42, OR14A16, OR6C2, PARP1, PAXIP1, PCDHB15, PDCD1LG2, PGAP3, PIK3CG, PLEKHA5, PMS1, POLI, POU5F1, PPP2R1A, PRG4, PRPF19, PTK6, PUS3, RABEP1, RAD51D, RAP1A, RBM10, RELN, RMI2, RPL10, RUNX1T1, SDHB, SELL, SEMA3C, SETMAR, SLC17A6, SLC28A3, SLC9A6, SMARCA4, SNX25, SPEN, SRRM1, SSX4, STAT6, SUZ12, TAL2, TBCK, TCF3, TEX10, TGFB1, TIMP3, TMEFF1, TNFAIP3, TOP1, TRIM49C, TSC1, TTL, U2AF1, UBR3, UGT1A5, USP47, VTI1A, WNT16, XRCC1, ZDHHC14, ZNF233, ZNF844
Column: Table_1.XLSX-Sheet2-Unnamed_7
Caption: Click here for additional data file

Paper: PMC10194834
